Paper: PMC12274571
Gene lists read by software from the paper's tables and supplementary files (Rummagene). Names were converted to human gene symbols, whatever the organism studied; row order is not kept.

Column: 41420_2025_Article_2629.nxml-Table_2-Disease
Genes (16): ZDHHC5 ZDHHC12 ZDHHC3 ZDHHC9 ZDHHC2 ABHD17A ZDHHC6 GC HYCC1 ZDHHC17 QPCT ZDHHC7 ZDHHC20 ZDHHC16 ZDHHC23 PC

Column: 41420_2025_Article_2629.nxml-Table_2-Enzyme
Genes (15): ZDHHC5 ZDHHC6 CD274 LRP6 NLRP3 PHF2 ZDHHC3 AKT1 STAT3 LDHA ZDHHC1 ZDHHC2 SSTR5 PCSK9 YTHDF3

Column: 41420_2025_Article_2629.nxml-Table_3-Mechanisms
Genes (9): ZDHHC24 ZDHHC6 PPT1 ZDHHC3 ZDHHC7 ZDHHC2 ZDHHC17 ZDHHC5 ZDHHC20
